Source: Rummagene, which extracts columns of genes from supplementary tables. Genes are given as human symbols even where the study used another organism, and not in the table's order.

Genes (1912): AARS2 ABCA1 ABCA12 ABCA13 ABCA3 ABCA4 ABCA7 ABCB1 ABCB10 ABCB6 ABCB8 ABCC4 ABCC6 ABCC9 ABCD2 ABCF3 ABL1 ABL2 ABLIM2 ABLIM3 ABTB3 ACACB ACADM ACAP1 ACAP2 ACCS ACKR1 ACOX3 ACSL3 ACSM2A ACSS3 ACTL9 ACVR1C ACY1 ADAM10 ADAM12 ADAM15 ADAM18 ADAM19 ADAM21 ADAM22 ADAM29 ADAM30 ADAMTS10 ADAMTS12 ADAMTS15 ADAMTS16 ADAMTS19 ADAMTS20 ADAMTS5 ADAMTS6 ADAMTSL3 ADARB2 ADAT3 ADCK2 ADGB ADGRB3 ADGRD1 ADGRE2 ADGRE3 ADGRF3 ADGRF4 ADGRG4 ADGRL2 ADGRV1 ADH1B ADNP2 ADORA1 AFAP1 AFAP1L1 AFAP1L2 AFF4 AFM AGAP2 AGBL2 AGBL5 AGTPBP1 AHI1 AHNAK AIM2 AKAP1 AKAP11 AKAP12 AKAP13 AKAP6 AKAP9 AKR1C4 AKT1 ALDH2 ALDH3B2 ALDH8A1 ALDOA ALK ALOX5 ALOXE3 ALPK2 ALPK3 ALS2 ALS2CL AMBRA1 AMER1 AMIGO1 AMOTL2 ANAPC4 ANGPT1 ANK1 ANK2 ANK3 ANKK1 ANKMY1 ANKRD11 ANKRD13B ANKRD17 ANKRD18A ANKRD30A ANKRD50 ANKRD55 ANKRD6 ANO3 ANO4 ANO5 ANO9 AOC3 APAF1 APBB1 APBB1IP APC APC2 APLP2 APMAP APOB AQP8 ARAP2 ARAP3 ARFGEF1 ARFGEF2 ARFRP1 ARHGAP10 ARHGAP18 ARHGAP9 ARHGEF1 ARHGEF11 ARHGEF15 ARHGEF4 ARID1A ARID1B ARID2 ARNT2 ARPP21 ASAP2 ASB4 ASH1L ASL ASTN1 ASTN2 ATF7IP ATM ATN1 ATP10A ATP10B ATP11A ATP11C ATP12A ATP13A4 ATP1A2 ATP2A3 ATP2B1 ATP8A1 ATR ATRX ATXN1 AURKA AURKC AXDND1 AXIN1 AXIN2 AXL AZU1 B3GALT4 BAAT BACH2 BAG5 BAIAP2L2 BAP1 BAX BBS9 BCAR1 BCAS1 BCHE BCL11A BCL11B BCL2L13 BCL6 BGN BICD2 BIN1 BIRC6 BMP6 BMPR1B BNC1 BNIP5 BOC BOD1L1 BPIFB2 BPIFB6 BPIFC BRAF BRCA1 BRCA2 BRINP3 BRSK1 BSN BUD13 C14orf39 C2CD3 C3 C5 C5orf34 C6 CA10 CABS1 CACNA1B CACNA1F CACNA2D3 CACNB2 CAD CADM3 CADM4 CADPS CAMSAP1 CAPN11 CAPN12 CAPN9 CARD6 CARMIL1 CARMIL3 CASP14 CASP4 CASP9 CAST CATSPERB CATSPERD CATSPERE CBFA2T2 CBLB CBLL1 CCBE1 CCDC141 CCDC146 CCDC185 CCDC63 CCDC68 CCER1 CCKBR CCNB3 CCNL1 CCR1 CD19 CD1A CD2 CD207 CD248 CD300A CD300E CD46 CD93 CDC42BPA CDC45 CDCP1 CDH1 CDH10 CDH11 CDH17 CDH19 CDH2 CDH20 CDH23 CDH5 CDH8 CDHR2 CDK15 CDKL2 CDKL5 CDKN2A CDO1 CEACAM20 CEACAM3 CEBPA CECR2 CELA1 CELSR1 CELSR3 CENPE CEP126 CEP192 CERK CETP CFAP100 CFAP47 CFAP58 CFAP65 CFHR4 CFHR5 CGN CGNL1 CHD2 CHD3 CHD5 CHD6 CHD7 CHD8 CHD9 CHRM2 CHRM3 CHRND CHST8 CIC CIDEC CILP CLASRP CLCA2 CLCN1 CLEC14A CLIP1 CLPTM1L CLSPN CLSTN2 CMAS CMTR1 CMYA5 CNGB1 CNKSR3 CNRIP1 CNTN1 CNTN3 CNTN4 CNTN6 CNTNAP2 CNTNAP4 COBLL1 COG2 COL11A1 COL14A1 COL17A1 COL19A1 COL1A1 COL1A2 COL22A1 COL3A1 COL4A1 COL4A4 COL4A5 COL5A3 COL6A3 COL7A1 COL9A1 COLEC11 COLGALT2 COPS7B COQ9 CORO7 CPAMD8 CPED1 CPNE6 CPZ CR2 CRB1 CREBBP CRHR2 CRISP3 CRNKL1 CROCC CRX CSF2RB CSMD1 CSMD2 CSMD3 CSNK1A1L CSPG4 CSPP1 CSRNP3 CTC1 CTIF CTNNA1 CTNNA2 CTNNA3 CTNNB1 CTNND2 CTSC CTTN CUBN CUL3 CUL4B CUL9 CUX1 CUX2 CXXC1 CYB5D1 CYB5R4 CYP1A1 CYP2C18 CYP3A7 CYP4A11 CYP4A22 DAB2 DAXX DBN1 DBT DCAF12L2 DCAF4L2 DCAF8L2 DCC DCHS1 DCHS2 DCLK1 DCLK3 DCLRE1A DCST1 DCT DCTN1 DDI1 DDIT3 DDX20 DDX23 DDX3X DDX42 DDX43 DDX46 DDX51 DDX54 DDX59 DENND4A DEPDC5 DES DGKB DGKD DGKE DGKI DGKZ DHX29 DHX30 DHX33 DHX36 DIAPH2 DIP2C DISP3 DKK2 DLC1 DLEC1 DLG3 DLGAP1 DLGAP4 DMD DNAH1 DNAH17 DNAH5 DNAH6 DNAH8 DNAH9 DNAJC10 DNAJC13 DNAJC21 DNAJC6 DNMT1 DNMT3A DOCK1 DOCK2 DOK6 DOP1A DPAGT1 DPP10 DPP3 DPP6 DPYD DRD2 DRD3 DSC1 DSEL DSG2 DSG3 DSP DUOX2 DUSP22 DVL3 DYRK3 DYSF E2F7 EBF3 ECD ECT2 EDEM1 EDRF1 EEIG2 EFCAB13 EFR3A EGFL6 EGFR EHBP1 EHMT1 EIF3A EIF3M EIF4A2 EIF4G1 EIF5 ELAPOR1 ELN ELOA2 ELP1 EME2 EML1 EMSY ENPEP ENPP3 EP300 EPAS1 EPB41L2 EPG5 EPHA1 EPHA10 EPHA2 EPHA3 EPHA4 EPHA6 EPHA7 EPHA8 EPHB1 EPHB6 EPHX2 EPPK1 EPS8L2 ERBB2 ERBB4 ERC1 EREG ERF ERI2 ERICH3 ERICH5 ERN1 ERP27 ESPL1 ESRRG ETFDH ETV1 ETV3L ETV7 EVC2 EXOC1 EXOC3L1 EXOC4 EXPH5 EYA4 EZH2 F5 F8 FAIM2 FAM107B FAM135B FAM13A FAM161B FAM171A1 FAM171B FAM184A FASTKD3 FAT2 FAT4 FAXC FBN1 FBN2 FBN3 FBXO30 FBXO38 FBXO40 FBXW7 FCER1A FCRL3 FCRL5 FER FERMT1 FGF3 FGFR1 FGFR2 FGFR3 FGFR4 FHIP1B FHOD3 FILIP1 FLCN FLG FLG2 FLNB FLNC FLRT2 FLT1 FLT3 FLT3LG FLT4 FMN2 FMOD FN1 FNDC3B FNDC9 FNIP1 FOCAD FOXL2 FOXM1 FOXN3 FOXP2 FOXRED2 FREM1 FREM2 FRMPD1 FRMPD4 FRZB FSCB FSIP1 FUT9 FYB2 FZD3 G3BP2 G6PC1 GAB1 GABRA1 GABRA4 GABRA6 GABRD GABRG2 GABRQ GABRR1 GALNS GALNT13 GALNT17 GALNT5 GANAB GAPVD1 GARIN3 GAS2 GAS2L2 GAS2L3 GATA2 GBP3 GCC1 GCK GDF3 GDF9 GEN1 GGA1 GGA3 GIGYF1 GIGYF2 GIMAP1 GIMAP8 GJA8 GJD4 GLB1L2 GLI1 GLI2 GLI3 GLP1R GLRA1 GNA11 GNAQ GNAS GNL2 GNL3L GNPTAB GOLGB1 GOLIM4 GP5 GPATCH1 GPATCH4 GPNMB GPR142 GPR158 GPR45 GPRASP1 GRB14 GRIA2 GRIA3 GRIA4 GRID1 GRIK3 GRIN2A GRIN2B GRIN2D GRIN3A GRK7 GRM1 GRM3 GRM6 GRM7 GSDMC GTF2A2 GTF3C4 GUCA1B GUCY1A2 GYPA H2BC5 HAPLN1 HBG2 HCAR1 HDAC2 HDAC3 HDAC4 HDAC9 HDLBP HEATR3 HEATR5B HECW1 HECW2 HELQ HEPACAM HEPH HERC1 HERC2 HESX1 HGF HHIP HHIPL2 HIF3A HIP1 HIPK3 HIPK4 HIVEP3 HLA-C HLCS HMCN1 HMGCLL1 HMGXB4 HNF1B HNRNPLL HOXA3 HOXC9 HPS5 HRAS HRG HRNR HSD17B8 HSPA1L HSPA2 HSPG2 HTR1E HTR3C HTR5A HUWE1 HYDIN IARS1 ICAM5 ICE2 IDH1 IDH2 IFIH1 IFT140 IFT38 IKBKE IKZF1 IL13 IL16 IL18RAP IL33R IL4R IL7R IMMT IMPA1 IMPA2 IMPDH1 INHBE INO80 INPPL1 INSRR INTS9 IPO13 IPO8 IQCN IQGAP2 IQSEC3 IQUB IRS2 IRS4 ITGA10 ITGA11 ITGA2 ITGA4 ITGA7 ITGA8 ITGA9 ITGAE ITGAL ITGAV ITGB2 ITGB7 ITGB8 ITGBL1 ITIH1 ITIH4 ITIH6 ITK ITPR1 ITPR2 ITPRID2 JAG1 JAK1 JAK2 JAK3 JAKMIP1 JAKMIP2 JARID2 JMJD7-PLA2G4B KALRN KANK4 KANSL1 KAT2B KATNIP KCNA5 KCNA6 KCNC2 KCNC4 KCNH5 KCNH6 KCNH7 KCNIP1 KCNJ12 KCNJ15 KCNJ8 KCNK16 KCNK17 KCNK5 KCNMA1 KCNS3 KCNT1 KCNT2 KCNV1 KCNV2 KDM1B KDM3A KDM3B KDM6A KDM6B KDR KEAP1 KHDRBS2 KHSRP KIAA0319L KIAA1671 KIAA1755 KIF14 KIF16B KIF1A KIF21A KIF21B KIF2B KIF3A KIF6 KIFC3 KIR3DL2 KIT KLF5 KLK10 KLK13 KLKB1 KMT2A KMT2C KNTC1 KPNA5 KRAS KRIT1 KRT13 KRT38 KRT73 KRT76 KRT83 KRT84 KRT9 KRTAP10-8 KSR2 KTN1 L3MBTL3 LAMA1 LAMA2 LAMA3 LAMA4 LAMB1 LAMB2 LAMB4 LARGE1 LARP1 LARP4B LCT LDLRAD4 LGALS2 LGI2 LGI4 LGR5 LGR6 LHCGR LIFR LIG1 LILRA1 LILRB1 LINGO1 LINGO2 LIPH LMNB2 LMNTD1 LMTK2 LONRF3 LOXHD1 LPAR5 LRFN5 LRGUK LRIG3 LRP1 LRP10 LRP1B LRP2 LRP6 LRRC4 LRRC8A LRRC8C LRRC8E LRRIQ1 LRRK2 LRRTM4 LY6G6F LYST LZTS2 MACF1 MAGEA1 MAGEA4 MAGEC1 MAGEC3 MAGEE1 MAGI3 MALSU1 MAN2A2 MAP1A MAP1LC3C MAP2 MAP2K4 MAP2K5 MAP2K6 MAP3K10 MAP3K13 MAP3K15 MAP3K6 MAP3K9 MAP4 MAP4K1 MAP4K3 MAPK14 MAPK15 MAPK7 MAPK9 MAPKBP1 MAPT MARK4 MASP2 MAST1 MAST2 MATK MCAM MCF2L2 MCHR2 MCM2 MCOLN1 MCTP2 MDGA2 MDM4 MECOM MED12L MED13L MED23 MEF2C MEFV MEGF8 MEPE MERTK MET MFSD2A MGA MICAL1 MICALL2 MIGA1 MINAR1 MIP MIS12 MKI67 MKLN1 MLH1 MLH3 MMP15 MMP2 MMP27 MMP8 MOB3B MOCS3 MORC1 MOV10 MPZ MRAS MRE11 MRGPRD MRGPRX1 MROH7 MS4A14 MS4A4A MSH2 MSH6 MSI1 MSL2 MTA2 MTCL3 MTDH MTERF3 MTF1 MTO1 MTOR MTR MUC16 MUC17 MUC2 MYB MYBPHL MYCBP2 MYCN MYD88 MYH11 MYH2 MYH7 MYH7B MYH9 MYLK MYLK2 MYLK3 MYLK4 MYO15A MYO18B MYO1A MYO1G MYO3A MYO5B MYO7A MYO9A MYOCD MYOD1 MYRIP MYT1 NAALAD2 NALCN NAV2 NAV3 NBAS NBEA NCAN NCOA2 NCOA3 NCOA6 NCOA7 NCOR1 NCR1 NDC1 NDST3 NDST4 NEB NEBL NEDD4 NEK10 NEK3 NEK5 NEK6 NEK7 NEK8 NF1 NF2 NFATC2 NFE2L2 NFE2L3 NFIX NGEF NHLRC3 NIBAN3 NID1 NID2 NIPBL NLGN1 NLGN4X NLRC3 NLRC5 NLRP1 NLRP10 NLRP11 NLRP12 NLRP13 NLRP14 NLRP3 NLRP4 NLRP5 NLRP8 NLRP9 NMUR1 NMUR2 NOL4 NOP9 NOS1 NOS2 NOS3 NOTCH1 NOTCH2 NOTCH3 NOTCH4 NOVA1 NPAS3 NPC1L1 NPHS1 NPM1 NPSR1 NPY5R NR1D2 NR1H4 NRAS NRCAM NRDE2 NRK NRXN2 NSD1 NT5E NTNG1 NTRK1 NTRK3 NUCLEOLIN NUDT8 NUP133 NUP160 NUP188 NUP210 NUP214 NUP98 NUTM2G OBSCN OCA2 ODAD1 ODC1 OGDHL OIT3 OLFM2 ONECUT1 OR10A7 OR10AG1 OR10H4 OR10J1 OR10P1 OR10R2 OR13C3 OR13C5 OR1J1 OR1J2 OR1L1 OR1N1 OR2F1 OR2G6 OR2M2 OR2M3 OR2T1 OR2T2 OR2Y1 OR4B1 OR4C12 OR4C13 OR4K14 OR4Q3 OR4X1 OR51A7 OR51F1 OR51S1 OR51T1 OR52L1 OR52R1 OR56B4 OR5AC2 OR5AR1 OR5D13 OR5F1 OR5H6 OR5J2 OR5L1 OR5M9 OR5V1 OR6A2 OR6C2 OR6F1 OR6S1 OR7D4 OR8H1 OR8K5 OR9K2 ORC1 OSBPL5 OSMR OTOA OTUD6A OVCH1 OVGP1 P3H2 P4HTM PABPC3 PACC1 PADI2 PAK5 PAK6 PALB2 PAN3 PAPPA PAPPA2 PARL PARP1 PARP8 PARS2 PASK PATJ PAXIP1 PBRM1 PCDH15 PCDH17 PCDH18 PCDH7 PCDHA10 PCDHA13 PCDHA3 PCDHA5 PCDHA6 PCDHA7 PCDHAC1 PCDHAC2 PCDHB11 PCDHB16 PCDHB2 PCDHB4 PCDHB5 PCDHB7 PCDHGA1 PCGF6 PCIF1 PCNT PCNX2 PCSK2 PDCD4 PDCD6IP PDE12 PDE1C PDE4DIP PDE8B PDGFRA PDGFRB PDK3 PDP1 PDZRN4 PEAR1 PEBP4 PEG3 PENK PER1 PFAS PFKM PFKP PGBD3 PGGHG PGLYRP2 PGR PHF10 PHF14 PHF2 PHIP PHKB PI4KA PIAS2 PIGG PIGR PIK3C2B PIK3C3 PIK3CA PIK3CG PIK3R1 PIK3R4 PIP4K2C PIP5K1C PKD1L1 PKHD1 PKHD1L1 PKN3 PLA2G3 PLA2G4A PLAG1 PLAT PLB1 PLCB1 PLCB2 PLCB4 PLCD3 PLCG1 PLCH1 PLCH2 PLCXD3 PLCZ1 PLD2 PLEC PLEKHA7 PLEKHA8 PLEKHG3 PLEKHG6 PLEKHH2 PLEKHH3 PLPP4 PLS1 PLXNA1 PMEL PML PNLIPRP1 POC5 PODN POLD1 POLH POLQ POLR2A PON1 POP1 POSTN POTED POU2F1 PPARGC1A PPFIA2 PPL PPM1E PPM1F PPP1R10 PPP1R12A PPP1R16B PPP1R17 PPP1R3A PPP1R3F PPP1R9A PPP2R1A PPP2R2B PPP2R3A PPP4R2 PPRC1 PRC1 PRDM1 PRDM10 PRDM9 PRELP PREX2 PRKCI PRKCQ PRKD1 PRKD2 PRKD3 PRKDC PRLR PRMT8 PROKR2 PROX1 PRPF8 PRPS1 PRR12 PRR16 PRRC2A PRSS21 PRSS38 PRX PSG1 PSG3 PSG6 PSKH2 PSMC6 PSMD3 PSME4 PSPC1 PTBP3 PTCH1 PTCHD1 PTCHD3 PTEN PTGER3 PTHLH PTK2 PTPN14 PTPRB PTPRC PTPRD PTPRF PTPRH PTPRJ PTPRK PTPRM PTPRN PTPRS PTPRT PTPRZ1 PUM1 PWP2 PXDN PYGO2 PYROXD1 PZP QRFPR QRICH2 QTGAL RAB11FIP1 RAB11FIP4 RAB3IL1 RAB8A RAC2 RAD23A RAD51D RADIL RADX RAG1 RAG2 RALGAPA1 RALGAPB RANBP2 RAP1GAP RAP2B RAPGEF1 RAPGEF6 RAPH1 RARB RASAL1 RASAL2 RASGRF1 RASGRF2 RASGRP3 RB1 RBBP7 RBFOX1 RBL1 RBM19 RBM46 RBP3 RELN RESF1 REST RET RETREG1 REV3L RFC1 RFC4 RFX3 RGL1 RGL2 RGS22 RGS3 RGS6 RGS7 RIC3 RICTOR RIF1 RIGI RIMBP2 RIMS1 RIMS2 RIN3 RIOK1 RIPK4 RNF123 RNF20 RNF213 RNPEPL1 ROBO2 ROBO4 ROR1 ROR2 RP1 RPGRIP1 RPRD1A RPS6KA2 RPS6KA6 RPS6KC1 RPS6KL1 RPTOR RREB1 RSPH10B2 RSPH6A RSPO2 RTTN RUNX1 RUNX1T1 RYR2 RYR3 S1PR4 SACK1B SAFB SAP130 SATL1 SAXO6 SBNO1 SCAF4 SCARA3 SCARF2 SCGN SCN10A SCN11A SCN1A SCN2A SCN3A SCN4A SCN5A SCNN1B SCRIB SCUBE1 SEC14L3 SECISBP2L SEMA3B SEMA4G SEMA5B SEMA6D SEMG1 SEPHS2 SEPTIN4 SERPINA10 SERPINA12 SERPINB7 SERPINE2 SETD2 SETDB1 SF3B1 SF3B4 SFMBT2 SFRP1 SGK1 SH2D3C SH3GL3 SH3TC1 SHQ1 SI SIDT1 SIGLEC1 SIGLEC9 SIK3 SIX4 SKAP1 SKIC2 SLAMF6 SLC12A4 SLC12A5 SLC12A6 SLC12A7 SLC13A5 SLC17A7 SLC1A6 SLC1A7 SLC22A7 SLC22A9 SLC24A4 SLC25A13 SLC25A23 SLC25A33 SLC25A47 SLC26A11 SLC26A5 SLC26A8 SLC30A8 SLC33A1 SLC39A10 SLC41A2 SLC43A3 SLC44A4 SLC44A5 SLC4A10 SLC4A5 SLC6A3 SLC6A5 SLC6A7 SLC7A11 SLC8A1 SLC9A2 SLC9A3 SLC9C1 SLC9C2 SLCO1B3 SLCO1C1 SLCO2A1 SLCO4C1 SLITRK2 SLITRK4 SLK SLX4 SMAD4 SMARCA2 SMARCA4 SMARCAL1 SMARCB1 SMARCC2 SMC6 SMG1 SMG7 SMYD4 SNAP25 SNCAIP SNRNP200 SNX19 SNX20 SNX21 SNX25 SOCS1 SOHLH1 SOHLH2 SORBS1 SORCS1 SORCS3 SORL1 SOS1 SOX5 SP110 SP3 SPAG17 SPAG5 SPAST SPATA21 SPEN SPG11 SPMIP4 SPN SPO11 SPOCD1 SPOCK3 SPP2 SPPL2C SPRED3 SPTA1 SPTAN1 SPTB SPTBN2 SREBF2 SRGAP3 SRRM2 SRRT STAB1 STAB2 STAC2 STAG3 STAT1 STAT4 STK10 STK11 STK31 STK32A STK36 STK39 STMN4 STON1-GTF2A1L STON2 STRADB STRBP STX12 SUCLA2 SULF1 SULF2 SUN5 SUPV3L1 SUSD3 SYK SYNE1 SYT10 SYT16 SYT5 SYT6 SYT9 SZT2 TACC2 TAF1L TAF4B TAFA2 TBC1D2B TBCEL TBCK TBR1 TBX1 TBX18 TBX22 TBX4 TCF12 TCF7L1 TCHHL1 TDRD6 TDRD9 TEC TECPR2 TEK TEKT3 TEKT4 TENM1 TENM4 TERT TESK1 TESK2 TET2 TEX26 TFAP2D TFCP2L1 TFR2 TGFBR2 TGM3 TGM5 TGS1 THAP9 THBS3 THOC5 THRB TIAM1 TIMELESS TIPIN TLL1 TLN2 TLR3 TLR4 TLR9 TMC5 TMEM123 TMEM131L TMEM132B TMEM132D TMEM225 TMEM82 TMPRSS11A TMPRSS4 TMPRSS6 TMTC4 TNFAIP3 TNFRSF9 TNK2 TNKS2 TNNI3K TNPO1 TNR TNS1 TNS4 TOP1 TOP2A TOP2B TP53 TP53BP1 TP63 TPBG TPO TPR TPTE TPTE2 TRAIP TRAPPC12 TRIM16 TRIM29 TRIM42 TRIM47 TRIM58 TRIM67 TRIM7 TRIM9 TRIO TRIOBP TRIP11 TRIP12 TRMT13 TRPA1 TRPC4 TRPC5 TRPC6 TRPM2 TRPM5 TRPM6 TRPM7 TRPS1 TRRAP TSC1 TSC2 TSHR TSHZ2 TSHZ3 TSN TSPOAP1 TTC3 TTF1 TTI1 TTLL3 TTN TUBA3C TUBD1 TULP1 TXNDC2 UBE4B UBR4 UBR5 UBXN7 UCP1 UGT1A1 UGT2B7 ULK1 UNC13B UNC45B UNC79 URB2 USH1G USH2A USHBP1 USP24 USP26 USP30 USP31 USP34 USP37 USP44 USP53 USP54 USP6 USP8 USPL1 UTP14C UTP20 UTRN VAC14 VARS2 VAV1 VCAN VHL VIPR2 VIRMA VPS13A VPS13B VPS13D VPS18 VPS72 VSTM4 VWA5A VWF WASF3 WDCP WDFY3 WDR17 WDR35 WDR44 WDR48 WDR53 WDR7 WDR91 WIF1 WIPF2 WNK1 WNK2 WNT2 WRNIP1 WT1 WWP2 XIRP1 XIRP2 XKR7 XPNPEP1 XPO7 XRCC5 ZAN ZBTB21 ZBTB32 ZBTB4 ZC3H7A ZC3H7B ZEB2 ZFC3H1 ZFHX4 ZFP2 ZFP64 ZFYVE26 ZGRF1 ZHX2 ZKSCAN2 ZMIZ2 ZMYND8 ZNF148 ZNF160 ZNF189 ZNF217 ZNF26 ZNF28 ZNF281 ZNF282 ZNF317 ZNF318 ZNF333 ZNF341 ZNF343 ZNF385D ZNF432 ZNF438 ZNF442 ZNF454 ZNF528 ZNF536 ZNF546 ZNF560 ZNF569 ZNF574 ZNF638 ZNF668 ZNF696 ZNF804B ZNF827 ZNF830 ZNF879 ZNHIT6 ZNRF4 ZSCAN5A ZSWIM2 ZZEF1 ZZZ3
Column: 13277_2014_2444_MOESM5_ESM.xls-Sheet1-Supplementary_Table_5
Caption: (XLS 199 KB)

Genes (237): ADAM28 ADAM29 ADAMTSL3 ADGRG4 AKAP6 AKNAD1 AKT1 ALK AMER1 APC APOB ARID1A ASIC5 ATF7IP ATM ATRX AXIN1 BAP1 BCORL1 BCR BIRC6 BRAF BRCA1 BRCA2 CACNA1F CARD6 CATSPERB CBL CD248 CDH1 CDH10 CDKN2A CDKN2C CELSR1 CHGA CLSTN2 CMYA5 CNOT10 COG3 COL14A1 COL6A3 CSMD1 CSMD2 CSMD3 CSRNP1 CTNNB1 CUZD1 CYP2C19 DCAF12L1 DCC DDX3X DGKB DKK2 DLG5 DNAH11 DNAH3 DNAH5 DNAH8 DNAH9 DNMT3A DOCK1 DUOX1 EGFR EP300 EPHA6 EPHA7 EPHB1 EPHB6 ERBB2 ERBB4 ERCC6 EXPH5 EZH2 F9 FAM107B FANCM FAT4 FBXO34 FBXW7 FGFR1 FGFR2 FGFR3 FLNA FLT3 FRMPD4 FZR1 GALK2 GALNTL6 GOLGB1 GRIA1 GRIN2A GSDMB HAUS3 HEATR9 HECW1 HERC2 HNF1A HRAS HUWE1 IDH2 IGSF21 JAK1 JAK2 JAK3 JMJD1C KANK4 KATNIP KCNB2 KDM6A KDR KIFC3 KIT KMT2A KMT2C KRAS LRP1B LRRC7 LYST MAGEB16 MAP2K4 MED12 MET MKRN3 MLH1 MMRN1 MSH2 MSH6 MTA1 MUC16 MUC17 MYD88 MYH9 MYO3A N4BP2 NANOG NAV3 NEXMIF NF1 NF2 NFE2L2 NIBAN3 NLGN1 NLRP10 NOS2 NOTCH1 NOTCH2 NOTCH4 NRAS NTRK3 NUP214 OBSCN OR4D11 OR51I2 OR8B12 PABPC5 PADI3 PAK5 PALLD PAPPA2 PBRM1 PCDHA7 PCDHAC2 PDZRN3 PIK3CA PIK3CG PIK3R1 PRDM1 PSG6 PTCH1 PTEN PTPRO PTPRT RAB11FIP1 RANBP6 RB1 RBM10 RBM47 REST RFX2 RGSL1 RP1L1 RUNX1 SCN2A SERPINA6 SETD2 SF3B1 SFMBT2 SGMS2 SHROOM2 SIGLEC1 SIGLEC8 SLC8A3 SMAD4 SMARCA4 SMARCAD1 SMARCB1 SMG1 SMO SNTG2 SOCS1 SORL1 SPEN SPHKAP STAB1 STAG2 STK11 STK32C TACC2 TAF1 TAF1L TAOK3 TBX15 TBX22 TENM1 TENT5D TF TG TGFBR2 TNFAIP3 TP53 TP63 TRPM4 TRRAP TTN UNC79 USH2A USP26 VCAN VHL VIM VPS13A WDR93 WNK4 WT1 ZBTB33 ZNF33A ZNF454
Column: 13277_2014_2444_MOESM7_ESM.xls-Sheet1-Supplementary_Table_7
Caption: (XLS 47 KB)

Genes (109): ADAM33 AKAP9 ALOXE3 AMER1 ANK3 APC APOB ARID1A ASXL1 ATF7IP ATM ATP13A5 ATRX AXIN1 BAP1 BCORL1 BRCA1 BRCA2 CDC42BPA CDH1 CDKN2A CDKN2C CEBPA CHD8 CLSPN CNTLN CREBBP CSMD3 CTNNA3 DAXX DNAH5 ENPP1 EP300 F8 FANCD2 FBXW7 FGFR2 FLG2 GABRA3 GABRG1 GATA3 GEN1 GPRASP1 IDH1 IKBKB ITSN2 JAK1 KDM6A KMT2A KMT2C KNTC1 LAMC2 LRP1 LRP1B LRTM3 MAP2K4 MEF2C MEFV MLH1 MPL MSH2 MSH6 MYO3A NF1 NF2 NOTCH1 NOTCH2 NPM1 NUP98 OR52A5 PBRM1 PER1 PHOX2B PIK3R1 PLXNB1 POC5 PRDM1 PTEN RB1 RUNX1 SAMD9 SETD2 SGK1 SMAD4 SMARCA4 SMARCB1 SMURF2 SOCS1 SOS1 SP1 SPEN STK11 SYNE1 TCF12 TET2 TGFBR1 TGFBR2 TNFAIP3 TP53 TPO TRIM58 TSC1 TTN USP26 VEPH1 VHL VPS13A WT1 ZMYM4
Column: 13277_2014_2444_MOESM8_ESM.xls-Sheet1-Supplementary_Table_8
Caption: (XLS 35 KB)

Genes (339): ABCC12 ABCC6 ADAM28 ADAM29 ADAM33 ADAMTS13 ADAMTS14 ADAMTSL3 ADCK5 ADGRG4 AGFG1 AKAP6 AKAP9 AKNAD1 AKT1 ALK AMER1 ANK3 APC APOB ARHGAP21 ARHGAP25 ARID1A ASIC5 ASPM ASXL1 ATM ATP13A5 ATRNL1 ATRX AXIN1 BAP1 BCR BIRC6 BRAF BRCA1 BRCA2 C1QB CACNA1F CARD6 CBL CD40LG CDH1 CDH10 CDKN2A CDKN2C CDON CEBPA CELSR1 CFTR CHD8 CHD9 CHGA CLSPN CLSTN2 CMYA5 CNTLN CNTN4 CNTN6 COG3 COL14A1 COL6A3 CREBBP CSMD1 CSMD2 CSMD3 CSRNP1 CTNNA3 CTNNB1 CUZD1 CYP2C19 DAXX DCAF12L1 DCC DDX3X DKK2 DLG5 DNAH11 DNAH3 DNAH5 DNAH8 DNAH9 DNMT3A DOCK1 DPP10 DSP DUOX1 EFCAB6 EGFR ENPP1 EP300 EPHA7 EPHB6 ERBB2 ERBB4 ERCC6 EXPH5 EZH2 F8 F9 FAM107B FANCD2 FANCM FAT4 FBXO34 FBXW7 FGFR1 FGFR2 FGFR3 FGFR4 FLG2 FLNA FLT3 FN1 FRMPD4 FSTL5 FZR1 GABRA3 GABRG1 GALK2 GALNTL6 GATA3 GEMIN5 GEN1 GOLGB1 GRIA1 GRIN2A GSDMB GSDMC HAUS3 HEATR9 HECW1 HECW2 HERC2 HNF1A HRAS HUWE1 IDH1 IDH2 IGSF21 IKBKB JAK1 JAK2 JAK3 JMJD1C KANK4 KAT6B KATNIP KCNB2 KCNC2 KDM6A KDR KIF1B KIFC3 KIT KMT2A KMT2C KNTC1 KRAS LAMA1 LAMC2 LRBA LRP1 LRP10 LRP1B LRRC4C LRRC7 LYST MAGEB16 MAMDC4 MAP1A MAP2K4 MED12 MEF2C MET MICAL2 MKRN3 MLH1 MMRN1 MPL MSH2 MSH6 MTA1 MTBP MUC17 MYD88 MYH9 MYO3A MYOM2 N4BP2 NAALADL2 NANOG NAV3 NEXMIF NF1 NF2 NFE2L2 NIBAN3 NLGN1 NLRP10 NLRP3 NOS2 NOTCH1 NOTCH2 NOTCH4 NPM1 NRAP NRAS NSD2 NTRK3 NUP214 NUP98 OBSCN OR2AK2 OR4D11 OR51A7 OR51I2 OR52A5 OR8B12 PABPC5 PADI3 PAK5 PALLD PAPPA2 PARD3B PBRM1 PCDH17 PCDHA7 PCDHAC2 PDZRN3 PER1 PER3 PHOX2B PIK3CA PIK3CG PIK3R1 PKLR PLXNB1 PRDM1 PRKDC PSG6 PTCH1 PTEN PTPRO PTPRT RAB11FIP1 RAD54B RANBP6 RASGRF2 RB1 RBM10 RBM47 REST RFX2 RGSL1 RP1L1 RPH3A RPS6KA6 RUNX1 SAMD9 SCN1A SCN2A SERPINA6 SETD2 SFMBT2 SGK1 SGMS2 SHROOM2 SIGLEC1 SIGLEC8 SLC17A1 SLC8A3 SLITRK3 SMAD4 SMARCA4 SMARCAD1 SMARCB1 SMC4 SMG1 SMO SMURF2 SNTB1 SNTG2 SOCS1 SORL1 SOS1 SP1 SPHKAP STAB1 STAB2 STK11 SYNE1 SYNE2 TACC2 TAF1 TAF1L TAF7L TAOK3 TBX15 TBX22 TCF12 TECTA TENM1 TENT5D TET2 TF TG TGFBR1 TGFBR2 TKTL2 TLN2 TNFAIP3 TNFSF10 TP53 TP63 TPO TRIM58 TRPM1 TRPM4 TRRAP TSC1 TTC3 TTN UBR5 UNC79 USH2A USP26 VCAN VEPH1 VHL VIM WDR93 WT1 XDH XRCC4 ZFYVE9 ZMYM4 ZNF454 ZNF804A
Column: 13277_2014_2444_MOESM6_ESM.xls-Sheet1-Supplementary_Table_6
Caption: (XLS 58 KB)

Paper: PMC4244698 (part 2 of 2)
